Source: Rummagene, which extracts columns of genes from supplementary tables. Genes are given as human symbols even where the study used another organism, and not in the table's order.

Genes (11): DMD, DSP, MYBPC3, DSG2, TTN, PKP2, LMNA, MYH7, FLNC, DES, RYR2
Column: mmc1.docx-0-GENE

Paper: PMC10907150
